Paper: PMC7587454
Gene lists read by software from the paper's tables and supplementary files (Rummagene). Names were converted to human gene symbols, whatever the organism studied; row order is not kept.

Column: v1.xml-TABLE_5-Gene_Symbol
Genes (10): CAP1, CEMIP, ENPP3, KIF18A, MID1IP1, MSMB, MSX1, NDUFV1, SERPINE1, SLC4A11
